Paper: PMC12381286
Gene lists read by software from the paper's tables and supplementary files (Rummagene). Names were converted to human gene symbols, whatever the organism studied; row order is not kept.

Column: 41598_2025_Article_15210.nxml-Table_1-Unnamed_1
Genes (10): ACTN2, MYL1, CSRP3, TTN, MYH8, TCAP, MYH1, MYL3, PKP2, MYH6

Column: 41598_2025_Article_15210.nxml-Table_3-Variable; 41598_2025_Article_15210.nxml-Table_4-Variable
Genes (5): TCAP, MYH8, MYH1, MYH6, PKP2

Column: 41598_2025_15210_MOESM2_ESM.csv--MAGED4
Genes (492): LRRC8E, WNT5A, OBSCN, KCNK16, LHX5, KPLCE, BUB1B, MYF6, NT5C1A, MYF5, EZH2, CIMAP3, MYOD1, MYOT, AIM2, COL4A2, BRINP2, ALLC, TMEM255A, RADIL, ENPP5, KCNC1, MYH7B, DNAJA4, JPH1, ARHGAP36, ZCCHC13, ATP2A1, CPA1, HIF1A, DISP2, SPPL2C, NUF2, SPRR1B, GON7, FOXI1, MMP3, GRIK3, CYB5R2, PCP4L1, ZNF256, ACTA2, KCNMB1, ADPRHL1, EVI2A, TSHB, SPTB, CHSY3, CCDC63, NRSN2, TRIM72, TP63, RBFOX1, MYOG, ANKRD1, LCP1, ESRRG, UNC45B, EYA4, SCIN, ZSCAN22, KRT83, LRRC4, KERA, SCN4A, CADM2, TMUB1, WNT10A, CIMIP4, GLIS1, JSRP1, ADAM12, TCAP, TMEM121B, SOSTDC1, UCMA, YBX2, SLC24A2, LRRC15, DDX19B, ANKRD36C, TMEM38A, SMCO1, SPP1, LDB3, KIF11, PLAG1, DLGAP5, MAL, RASSF2, GADL1, ACTA1, LMO1, NDC80, FAM171A2, TSLP, MYH8, KLF15, COL22A1, TNFSF11, COL4A1, S1PR3, ANKLE1, GJB2, ART5, XIRP1, MRLN, SLC27A6, KRT1, DSG2, SPACA3, TRIM55, KLHL32, CEACAM4, ADCY2, TCEAL2, SEMA6C, STAC, CELA1, CHRNA1, NKPD1, ARPP21, KRTAP1-3, POSTN, EGF, ZNF804B, MYOM3, IGFBP4, ADAMTS3, FJX1, ACSBG2, GPR150, MYBPH, KRT33A, FAM111B, CAVIN4, EID3, STH, HEPACAM2, CPXM1, TAL2, PKP2, ST6GAL2, ITGAD, HHATL, COL4A3, TNN, PRXL2C, KRT85, PADI2, RTN2, IGFL2, FAM187B, RADX, NOTCH3, CLHC1, CA12, SERPINF2, CA3, ANK3, AMPD1, TMEM181, FREM2, LRRC2, ATP6V1G3, LRRC17, MICAL2, GAS2L2, NKX2-5, KCNH4, PAK6, LYZL4, JCHAIN, PITX3, UROC1, SHROOM2, NFE2, ZFP92, IL4R, TGFBI, PTP4A3, RNF182, IL18RAP, TSTD1, SERPINA3, RRM2, RASGRP1, FRMD7, TECRL, PKIA, OIP5, ASPM, NDP, CTHRC1, NEU4, TRIM54, GNAT2, TMEM52, MELK, VEGFC, CLDN2, PEBP4, FOXO6, HES5, CPNE5, SNAI3, GALR3, SPX, CMYA5, LHCGR, MLXIPL, PLEKHG1, CHRM1, SPAG11A, PBK, GJA1, NKX6-2, SLC2A4, IFNLR1, HES7, ASB15, CKM, TREM1, RUVBL1, PYY, IGFN1, ZIC2, LBP, PLAAT1, TNFAIP6, DCSTAMP, WHRN, FRMD6, ARL4A, ZNF615, FBP2, PRXL2B, KNSTRN, SYNPO2L, ACTRT3, CDX2, TRPA1, TWIST1, BIRC5, SBK1, KRTAP5-9, KCNA7, PLEK2, SOHLH1, CDCA5, TUBG1, GALNT6, BASP1, C1orf210, CLCN1, SERPINE1, HYAL4, SLC14A1, EVPL, ZSWIM6, ERFE, MYPN, IL12A, COX6A2, TMEM88, PPP1R1A, CCNB1, GLYATL2, SMPX, CLIC5, FBXO40, PYGM, ACTN3, ENO3, COL5A2, ANKRD2, JPH2, USP54, MYL1, CTNNA3, VMP1, COL18A1, HMX2, LONRF2, LMOD2, SGCA, KIF4A, FSCB, MYOC, ZNF625, IL13RA2, ARL4C, MAT1A, CCN4, LRP1B, CA14, ADAT1, LRRC69, ASB4, ZNF280C, RLBP1, BEX2, CRYGD, HJV, SLPI, PPP1R3A, TRDN, RPRM, MYL11, SERPIND1, TMEM182, TRH, C10orf71, DOCK10, DUOXA2, PRSS36, MSX1, PLEKHS1, CRYAA, TYRP1, SNX30, IGFBP3, MFHAS1, SBSN, CHAD, SPATA4, DBNDD1, DDX53, MYLK2, TNNI1, ALPK3, ZUP1, MYL3, SH3PXD2B, LPAR4, RHCG, GLIS3, SH3BP1, KCNJ11, ADTRP, ASB11, CHCHD10, ABCC12, DLK1, HS3ST5, CAV3, PITX2, ART3, LMOD3, NUDT11, TRIM63, MAEL, SKA1, PTGER2, NTSR2, ACTN2, BIN1, GBP6, EDIL3, CDX4, SUSD6, TENM2, ABHD17C, RPL3L, ZG16, SRRM5, EEF1A2, NOXO1, PRM2, NEUROG1, PRKAA2, MTNR1B, LIPA, SPATA21, RAB39B, PACRG, PFKFB1, MMP13, NPTX2, IFNG, CASQ1, KIF20A, SPTSSB, MLPH, ADGRA1, CSRP3, SMIM1, C2orf15, LOC730098, S100A1, COL6A6, CDNF, PRKCQ, COL19A1, KIF24, NECAB2, MMP9, NRAP, TRAM1L1, OGDHL, HABP2, GINS1, BORA, CLEC3A, ATP2B3, PERM1, IFNA2, SLC12A8, GRIN3B, MYBPC1, ROR2, TMEM200A, APCDD1L, LCN2, FOXF2, STX1B, CBFA2T3, MPIG6B, SHISA4, RTP1, HOMER2, LGR5, ARR3, ADSS1, KLK6, AQP4, CEP55, TNNI2, FGF13, PITPNM1, LIPC, NLRP11, TNC, GAMT, XXYLT1, TTN, SPDL1, PRR35, NAP1L2, KCNK15, TGM6, MYH1, FAT1, CENPF, VGLL2, SOAT2, MLNR, FRZB, LYZL1, SACK1D, RNF133, TNNT1, CRABP2, MYL2, KCNE2, WFDC10A, SPC25, CYP2J2, MYO18B, CTRB2, CEMIP, CCDC177, LRRTM4, REN, SLC26A4, ANGPTL7, KRT2, MYL9, RHOH, PTGDS, SGIP1, APBB1, CNKSR1, NPFFR1, SLC10A4, LSMEM1, AGRP, DPYSL5, SCN5A, P2RX5, EGFL6, DEFA6, DKK4, MAMLD1, CELA3B, PSMA8, OR7A10, SYNPR, SLC4A10, GPX7, ACADL, BEST3
